Paper: PMC7216783
Source: Rummagene, which extracts columns of genes from supplementary tables. Genes are given as human symbols even where the study used another organism, and not in the table's order.

Column: Table_2.xlsx-ST2-Unnamed_0; fbioe-08-00397.nxml--Gene
Caption: last column the IVW estimate and its 95% confidence intervals obtained via bootstrap. In **Supplementary Table S2**  Click here for additional data file
Genes (5): CCL2 CXCL10 MAPK14 NFKB1 TNFRSF1A
